Gene lists read by software from the paper's tables and supplementary files (Rummagene). Names were converted to human gene symbols, whatever the organism studied; row order is not kept.

Genes (5): PDGFB, XPR1, JAM2, CMPK2, MYORG
Column: ijms-24-10886.pdf-4-Unnamed_0

Paper: PMC10342144
